Gene lists read by software from the paper's tables and supplementary files (Rummagene). Names were converted to human gene symbols, whatever the organism studied; row order is not kept.

Genes (2369): RMDN2 TP53I11 GALK2 PHB1 SPATS2 ZFYVE16 ZDHHC20 TGFB1I1 PCSK6 PPP2R5E RLF PLTP ORMDL1 AP1B1 SRSF7 SPRYD7 PSMG3 GTF2A1 ZDHHC17 USP14 TAF12 TIMM22 PRDX3 HSBP1 HLX CDK1 GPR4 TMTC4 PRKRIP1 ARFGAP3 PPBP MAG TIGAR OPA1 FERMT2 VDAC3 GTF3C6 NCSTN COPS8 COG4 HDHD2 MTSS1 SLC16A3 CENPC RBM22 FAM13A PIGT RANBP2 FXN TUBA1B MPLKIP TOP2A TNFRSF14 RSU1 DIPK2A HNRNPF MRPS6 EEA1 GNG7 SLC61A1 TPR PPP2CA QSER1 TXNDC17 HCCS CA13 MAX CDC37 POLE UBE2V2 PBRM1 DENND2C UBA2 TMEM167A RNF5 TCEAL4 PLGRKT ICAM1 C5orf15 CFP SNRPA1 ARL13B SSR3 UCHL3 AKR1B1 PPP1R9A ZFC3H1 RAB1A PRPF38A ATG12 MRPL22 VAMP3 TMEM9 PGM2L1 PSMB7 PRKAR1B CRCP MYDGF KIF17 ERH TLN1 TTYH3 LYAR COMMD9 NT5C PAICS FKBP3 NDUFB5 PACSIN2 CANX RGL1 PTGES3 CDC73 HBEGF SLC39A1 TMED1 GIMAP5 PEDS1 PRADC1 DNASE1L3 YTHDF2 BNIP3L RPA2 TCEA1 UBE2D1 DYM BUB3 COL1A2 TUFM NAXE MTPN EPHA2 PIN1 ADGRL2 HMGCL RANBP1 SMTN NAGK IBTK MRPL47 FUT1 TOR3A CHD2 UPP1 CALR HACD3 ACO2 MACO1 CLK1 SEPTIN10 NBDY COPS3 POLR1H SRSF3 ZBTB11 ADAMTS4 AHSG NINJ1 TPM3 ACLY DHX9 NET1 FOLR2 GTF2H5 EEF1E1 USP18 ARPC5L GCNT1 POLR3D CLINT1 HS2ST1 ANAPC11 METTL3 API5 GOLM1 SMOX AFAP1 ZNF148 OAS2 AQP3 PPIL1 CTNNBL1 TBCB LZIC CRELD2 HYAL2 CAPN2 PIBF1 POLR1D ETS1 CDK4 MRPS16 MESD ETFA PSMA4 ANXA2 ARL14EP NUCLEOLIN PSMD7 BCKDK ERP29 P4HB ITSN2 STYXL1 INO80C GALM RABGAP1L FHIT KDELR1 IK RPIA ECM1 CUL1 CYBC1 PLIN3 ECHDC1 HNRNPR RABEP1 DDX41 SPRTN RHNO1 RB1 NIPSNAP3A FAHD2A H1-4 APPL1 CKLF ERGIC2 NUTF2 SF3B5 DNAJB4 NRDC RNASEH2A YIPF3 ATP5F1C NRCAM TMEM183A DRG2 ARL3 CNOT2 TMTC3 PLIN2 CHRAC1 ATP5F1A RCE1 CYRIA SLC41A1 ETNK1 CDC5L ADAMTS9 MLKL GGA2 AIF1 CYRIB MRPS18A SEC11A RAB11A PSMB6 CAT KIAA1217 ARPC2 NYNRIN HSPA4 PSMB1 TRAPPC4 SIGMAR1 UBQLN1 KAZN FGFR1OP2 RBM18 CUTA OLA1 LTK GOT2 EPS15 GOT1 RUVBL1 APC CLTA TSPAN15 IFI16 SMC6 PDE4D GADD45B ACTL6A LAMTOR2 SCAMP5 RBM33 SH3TC1 RAP1B PPP4R1 CD2AP PARP1 STMP1 MRPL44 ARFRP1 MPI LCORL PDRG1 SP140L PFN1 RAP2B PPIL4 IQGAP2 CTTNBP2NL ASCC1 TIMM17A HNRNPDL MAPK1IP1L NPM3 EPN2 MRPS33 DCP2 PPFIBP1 SNX6 FIBP CAPG CDC123 NEMF MRPL43 GTF2F1 EXOSC9 ASH2L LAGE3 DECR1 STING1 TP53RK U2AF2 HILPDA ERAP1 EIF4E2 EDEM2 RTF2 HTATSF1 HSPA14 PDCL3 NARS1 AKAP11 ARMC1 ERC1 NSL1 CIAO2A HSDL2 NDUFAF4 DSC2 HERC4 TAX1BP1 PRCC SLC8B1 RIT1 TCF12 VEGFA ARF4 SLC8A1 HPGD STAB2 PRRC2C ESCO1 ARFGEF1 CHCHD3 IVNS1ABP PWP1 ARL4D NUDT9 GNPAT CYCS ICAM2 PELO PDIA3 NDUFV3 TBXA2R C14orf119 MAPRE2 KIAA1586 HLTF DGKE ACOT13 MRPL27 COPS2 CHD1 FXYD6 TMEM14B GLCE TSN PARK7 CLEC1B TSNAX SDF2 ABCE1 TUBB6 ATRNL1 GOLGA4 ACP1 MOB4 PSMA3 ZNF706 EIF6 COMMD1 MED28 KRABD4 NOAZFP ANP32A DBN1 SNX18 MRPL17 SUCLG2 EXOSC7 FSCN1 ME2 TBC1D15 DNAJC3 SERTAD3 CALML4 FCN3 RRP8 DHX29 APOO SLC35B1 HACL2 TMEM69 IL27RA ITCH LOXL2 UBL7 MEA1 ARMCX1 LTN1 JPT1 PINX1 PTPRN2 GSS SRSF4 EIF2B1 CPSF6 CORO1B ALDH9A1 ATF7IP2 MIIP BABAM1 LMAN2 ARHGAP5 TPP2 DAP3 CDCA4 RIOK3 MTERF2 H1-3 SCAMP2 RNH1 PDCD10 MRPL57 ZNF428 TMEM161A SEC13 MTCH2 PSMB3 IDH2 EXOSC10 VPS35 DLL1 H2AZ1 PDCD5 MRPS23 LEO1 SAP18 DDIT4 SNX3 TOMM22 NCBP2 RAN STAP2 ZNF830 DDX50 GTF2E2 GSTO1 MRPL11 TOR2A ETV3 MORF4L2 CAND1 UBE2T ETF1 GNAI3 CCNL1 AUP1 RAB3IL1 ACBD6 ILKAP BMS1 VIRMA MARCHF7 STC1 THOC6 POLR2H AMHR2 MPC2 GALNT14 NAA20 SOAT1 SNX5 SRP72 ENSA SNU13 COIL PEAK1 NOL10 GRB2 ATP5MC3 SETD3 POLR2C TP53I3 ITM2C TCTN3 YIF1B ARPC4 NUDT14 PHF3 IDI1 MARCKSL1 FAHD1 C1orf21 ST13 HMOX1 COQ5 MRPS12 CDC25B COMT GOLT1B RAPGEF5 MRPL3 CISD2 DCAF5 SH3GL1 TNS3 IFT88 CCNK PSMA1 FUS LSM4 GSTA4 USP11 PSENEN SMC4 MMP14 HMCN1 CD200R1 PPP1CA PCMT1 CNIH1 CRHBP SMARCAD1 SRSF2 VDAC1 TMED3 ARHGEF3 YEATS4 TMEM115 NXT1 DPM2 DMAC1 EIF5A IFITM10 PPP2R3C MTX2 EMC9 DYNLL1 ABCG1 NUP54 HSPD1 ATRX RALA STMN1 TSKU BIN1 RALY NUCB1 PBDC1 CPQ FNBP1L POLD2 RCHY1 UQCRFS1 EMP3 CMAS BUD31 ILF2 AKAP19 TPI1 COA6 TMEM126B FANCL SLC25A13 MCM5 PLEKHJ1 OSTF1 PISD P3H1 CDC42EP2 EHBP1 ABI3 SLC3A2 H1-2 UVRAG GLB1 LTA4H CPVL LAMTOR5 TMX1 C1D ICA1 NIN TPD52L2 LYRM4 STX8 MRC1 STX18 NELFE TARS1 ORC3 SLX9 EIF2S1 ESAM CAPZB STK38 MRFAP1 COMMD7 MS4A6A SRGAP1 ADSS2 PDS5B C1orf52 HMGXB3 CLIC1 DNAJC10 SNRPB2 RASSF1 TMEM18 COMMD2 MTERF3 PRP4K NXF3 CASP3 ARHGDIA NT5E CYREN MDK SMC2 UBE4A SIVA1 TNIK PRDX4 C9orf85 LGMN LMAN1 FAM120AOS NUDT5 ZNF593 NRP2 STARD3NL PSME2 LIMK2 AAMP DDX49 KIFBP S100A16 LCMT1 PLPP5 ERVK3-1 GTF2A2 ISOC2 RENBP CKAP5 MINDY3 TCP1 UTP11 P4HA1 AMDHD2 PTPN11 RBP5 NDUFAF3 HAUS1 EPOR RAB20 TBK1 IFT22 NUDT21 MRPS30 HADHA SUCLG1 FUBP1 STX4 AKAP12 NECTIN2 HDDC2 NDUFV2 TMED9 EIF3I STX10 G3BP2 NIPSNAP2 SERBP1 SF3B4 B4GALT3 AASDHPPT GPI PRKDC DENND3 NTMT1 UTP18 CHCHD7 ENTPD6 HSP90AB1 LRPAP1 SNRPD1 BLTP1 NUMB ATP5MF CENPT UBE2E3 ZNF281 DCAF13 DPCD APH1A POLR3K GOSR2 SDAD1 CTSA SETD2 GCA GGCT FAM178B WDR45B EXOSC8 PDIA4 ATP5PO SAT2 TSC22D1 RMDN1 LRPPRC MRPS10 CCND1 ALG3 CIAO1 SUB1 ABRACL UBE2A NID1 PHLDA1 MNAT1 AIFM1 PEF1 KATNBL1 ZNF226 DTYMK SMC1A UROS SLC25A24 LRRC59 MFF CNPY3 NOC3L MAGOHB RSRC2 NBN DNAJB1 STRAP DAD1 ERLIN1 TIMM17B NARF ADH5 USO1 EIF2AK2 POP4 FCGRT MRPS35 CALU LSM12 NRAS KLF8 HNRNPA3 NAA15 DSEL EPB41L2 HSPA8 ARFIP1 DCK XRCC6 PEG10 LYVE1 PHF23 TIMCC CDKN1B BRIX1 PNPLA8 STAU1 STXBP3 H2AC6 CHID1 TWF1 PSMC4 DNAJB11 DOK1 SLC50A1 AIMP1 CLPX CHTF8 TRMT112 CASP8AP2 TOR1A PPP5C CCT3 CAST XRCC5 ZMAT5 MAP4 TSG101 PATL1 RUFY2 NDUFS7 KIFAP3 PROSER1 TOMM70 MGAT2 NEK6 SOCS2 BTF3L4 TMF1 NOL7 MANF LDHB LIMA1 CLN6 COPB2 RAB35 KDM5B CTNNA1 ORMDL2 ZNF518A ELOVL1 PPP4C UBE2E1 FIP1L1 DDX39B ZNF43 BLVRB NR3C1 GFPT1 GEMIN7 ITFG1 HID1 CCDC34 HINT2 BCL2L12 HBS1L DDAH2 NOP58 MRPL4 OSBPL8 PCDH12 NOL8 GPBP1 NDUFS8 MIMS1 CEBPZOS TK1 EZR PARP4 PCNA BCAP29 SSBP1 ATP6V0D1 DGKZ GRN EXTL2 USP48 BOLA3 AFF4 CREM SNAI1 SCCPDH USP33 NOLC1 RIOK1 HAT1 PSMD10 BET1 AKR1A1 CAPZA1 ADAM10 TXNDC12 CHCHD1 SMIM10L1 GNPDA1 GGA1 UNC45A PROS1 FUCA2 C6orf120 MYCT1 ZMYM4 HMGN5 ILK AP2A2 NAE1 RALB HSD17B6 EIF3M CDK12 SYAP1 TSLIG3A CCT4 ARHGAP29 UROD MPHOSPH10 CLEC4M HAPLN1 EIF4EBP1 MYH10 MOSPD1 DRAM2 TIMM13 ZNF33A PHF14 DERL2 AIMP2 ITGB5 ANO10 BRCC3 COL5A1 E2F4 COA3 MRO LYPD2 TSC22D4 COL4A1 ATP6V0B CSE1L BRD8 ARMCX3 CD14 RBM28 CCT5 PCGF2 SNRPB CD109 APPL2 UBE2L3 FAM167B IMMT POLD3 SYNGR1 BAZ1A PAK2 BACH1 TKT NUP214 DHCR7 MRPS7 TAF9 EBNA1BP2 EGLN3 CINP PGAP2 FKBP4 AP1S1 MYLK DHRSX GTF2F2 AP2M1 LSM6 SCYL2 SLC25A39 ST3GAL6 ASB9 LGALS8 TYMS OSTM1 MID1 NEU1 ADRM1 LYPLAL1 PJA2 CCS MCF2L HNRNPA2B1 PTS ZDHHC16 RNF2 CLEC2B OIT3 SRD5A3 TPM4 FNBP4 HYOU1 HSPA1B LRRN2 BCL6B RNF114 IRF2 COQ10B RAB8B UFSP2 LYPLA2 NRBF2 SETX CD164 HSPA5 ITPRIP SECISBP2 LAMTOR3 AK6 STK25 HPS4 RAD23A TFRC RAB14 TIMM50 SCRN2 CTSD GDI2 FAM3A OBI1 MORN2 BRAT1 POLDIP2 NREP HEXB ACTA2 EIF4A3 KPNA3 KIF19 KHDC4 NUP42 ABHD5 BEX3 SRRT RBM25 CIAPIN1 SUDS3 HDAC1 NUDC COTL1 PPM1G ACTR2 PDAP1 MACIR ADAMTS5 PTTG1IP ACVR2B NDUFB2 EML1 SMNDC1 USP1 NDUFB6 CCNH JAK1 ATE1 HOXB5 ATP5PB PAFAH1B3 KIF2A OAS1 JMJD6 NDFIP2 CDK11A SCN9A AAAS UBAC2 BDP1 MRPL28 NR5A2 MTHFS RAB2A EIF2AK1 PRRC1 RAMP2 RNF19A NUP58 LRRC41 MCM6 CACYBP PSMD12 PLVAP NDUFS4 MPDU1 XPO1 TRIM27 MANBAL MACROH2A1 RNF181 CCDC32 SCML1 PRTFDC1 ZNF608 EIF4E ACKR5 CCDC137 CFL2 NFU1 MPZL1 ZWINT REEP1 M6PR PDHA1 SELENOK TRAF4 HPF1 EI24 EIF4A1 TCAIM PAF1 OSBPL2 KRIT1 FOXJ3 CBLB CCDC124 MAF RAD51C PITPNB SPNS1 HEXA MRPL39 EBAG9 EIF1B CCSER2 CHMP6 MOSPD3 TGS1 CCDC88A MRPL42 GAPVD1 GMPR2 ZRANB2 RPP30 OSTC ITPA PTK2 SPTLC1 PPME1 ARRB2 HPRT1 AP3M1 EMC3 CHM ZNF326 GPATCH4 PPP2R2A HDAC2 WASHC2C ABHD14A PLEKHF2 CCNC STRN3 CCT6A GGT5 MCRS1 SDHC APRT CRYBG3 HAUS2 ENOPH1 TMEM11 PTP4A3 CCT2 CFDP1 SNAPC3 DDOST PSMF1 BHLHE40 CCDC90B MRPL15 AASDH UCHL5 GAR1 GCC2 SEC61B KDR SNX4 GRINA MAPK6 DBNL HDAC9 SLC39A10 C8orf58 LBH NIT1 SPTSSA NSD3 ARL16 RASSF9 ANGPTL4 SIRAL1 MAT2A ZNF207 ITM2A RALGPS2 TPP1 GHITM TMEM70 CD47 RNF214 BIRC6 CHTOP USPL1 MTRF1L EPB41 MRPS2 POLR2E COMMD5 NHP2 SREK1 ATF7IP FKBP15 RTN3 C1orf174 UBE2L6 CHMP2B CEP135 NIFK CDC16 IFNAR1 PSMD13 CALHM6 MTR ARRDC3 CUL2 LRP6 GATA1 SFSWAP EXOSC4 ZNF292 PPA2 CNPY4 OAS3 ADPRS PAFAH1B1 MOSPD2 SLC9A9 RAB38 TIAM1 MSN SNX9 TIPRL MMD SPAG9 TSEN34 IFTAP GNG12 SF3B1 PYM1 CLN5 MRRF INTS3 NEFH PDE8A RCL1 RAB28 RBM42 SOX7 UQCRC1 PPP1R10 CRELD1 ELP5 CXADR CHD8 CCDC28B MAN1C1 PPP1CC ECH1 PGS1 CLK3 EXOC5 RARS2 TM2D2 BLMH PSMD1 UACA SLC7A7 PHLDB2 DNAJC9 DDIT3 LY96 MIA3 AHCY SMARCC1 COL4A2 TRAP1 C2orf69 PSMD6 MRPL46 CYBA VPS25 FXR1 SNX1 RECK MOB2 EDA THOC1 FARSA UBE2D3 ATP6V1D SCAF11 P3H2 XRN2 APLNR TIMM9 PKM WNT2 PUF60 MVB12A RSRP1 ZC3H18 STX7 CD276 MRPL10 PGK1 MCU CTSL NPL NFYC COMMD8 LPCAT3 CALM3 GART PCDH7 DGLUCY TMEM14C PFN2 GOLGB1 SMARCB1 VMP1 SRP54 RYBP GALE TMEM106C DPH3 KCNE3 RNF138 EXOSC3 RIF1 MMP16 NSFL1C UGCG SUMO1 PDK2 NOP10 EHMT1 RLIM SRSF11 MRPS9 SMARCA1 KRR1 HSPA6 PLOD2 SFT2D1 ARHGAP28 MPP1 CDC27 GPX4 EOLA1 PPIP5K2 ZMYM2 HTRA2 LBR TMEM68 NRP1 PWWP2A VRK1 EMB IP6K2 LAMTOR1 SMU1 IWS1 RHOC USB1 MCTS1 CD2BP2 PVALB EHD3 IPO7 ARL1 PTP4A1 UPF3B RPL22L1 NME1 NOL11 GON4L PTTG1 SLC7A8 GMFG WDR83OS SLC16A9 CLTC PCCB EMC2 PDK1 LTBR ZBED6 MRPS5 PRCP ZHX1 CEP170 GTF3A GPRC5A RHOG IFRD2 PGAM1 LUZP1 MRPL18 AHSA1 HSPE1 BEX4 ANKRD26 EGFL7 CCNT1 COA4 KIAA1191 HSD17B14 SMARCD1 ARHGAP23 ARF1 MICU2 RNASEK COPZ1 HOXA5 ALG13 YJU2B GLOD4 SRI MFAP1 VCF1 PPIF GRAP PDCD6IP TMEM60 SRP9 S100A4 ERP44 PPP1R18 TBC1D4 RAD21 MARCHF3 EMILIN1 GALNT7 ATP5MC1 CTSH MCAM HSPBP1 RAE1 SNRPE CBL PSMD8 MT1G GNAI1 RASGRP3 DLD GPCPD1 SH3GLB1 MZT1 CDK5RAP2 SLC71A1 RHBDD2 UBA1 DPY30 RARG SNRNP25 TUT4 TMEM242 PCLAF HNRNPC MRPL52 ANAPC10 DESI1 SELENOH NUDT16L1 GPATCH2 PF4 SLC39A3 CPNE1 LRMDA RAB10 PARVB ACTR10 UTP6 DDX39A RAB5IF VPS26A ZNF480 GTF2H1 IRF7 PPIE COPS7A TECR OXSR1 BAG3 RNMT VPS13C CENPK IDH3B CRYL1 ATP8A1 XTBD1 CHST15 SNAPIN SLC2A1 AGA SLC16A7 METTL23 UBE2F SNRPF STRBP SUCLA2 TEAD4 SRSF10 SIKE1 ALG12 HADHB IGF2BP3 RAB13 NUDT1 PGM3 SEPTIN7 ZNF267 ANKRD37 ELF1 CPXM1 ZBTB21 ZCCHC17 CMTM7 AP3B1 WDR1 MIEN1 PHF20L1 ATP10D CHD7 MGA TPST2 VCP AP1S2 LSM7 PRDX1 CISD1 IFT25 PAIP2 KIDINS220 DDX23 SEPTIN6 NOS3 ACIN1 FGF23 TFG DAAM1 SLC25A5 HSPA1A PLK2 ATOX1 FEZ1 ZZZ3 ATP6V1C1 RBP1 ACP5 LARS1 ZPR1 TMEM37 CD40 LIPA IDH3G PHPT1 SERINC5 CMBL MAP1S BID LRRFIP2 UBE2G1 HMG20B UBE2C JUN CTR9 ZFP14 NGLY1 DNPEP C2orf76 TMEM141 SECISBP2L FECH SMC5 R3HDM1 GIGYF2 OCIAD1 ZNF260 HK1 NSMCE2 CNDP2 SEC23IP MYL6B SRPK1 NRROS ADD3 HIBCH FAM110A USP36 RRAGA SNW1 PLAG1 SENP7 ABCB7 EMC10 GABARAP STX17 VPS29 SYNCRIP UBXN4 GLT8D1 PSMC2 DLGAP4 MAGOH HCFC2 SUPT16H GCFC2 THEM6 MLF2 VASP CZIB AKR7A2 PLEKHB2 SLC2A3 BCLAF1 NDUFAB1 TRIP11 COMMD4 LRRC17 ZNF84 TXNL1 TRIM24 OXR1 MRPL35 MAML2 UBAP2 UBA6 SERPINH1 UBA5 CALM2 GNPTG MINPP1 METTL21A NDUFA10 SIGLEC11 PPIB PHGDH WBP11 SIRAL2 COX7B PPID DEDD2 SACS ANP32B RBM12 ERAL1 GTPBP8 TUBB TPGS2 MRPL9 PCDH17 SIRT6 LSM14A HSPH1 ANAPC15 POFUT4 MGST3 TMEM41B ROBO1 SNX2 NCBP3 CTTNBP2 TOLLIP DNAJC2 CCDC127 ZNF394 AGTRAP YWHAQ LDLR TTC1 RABIF ASCC3 DNAJA2 PAK1IP1 PRDX6 TMOD3 DDX56 NIPBL IFT43 IFT27 CCT8 ZNHIT3 KXD1 C1QTNF6 ATP5PD UBE3A SPCS2 GALNT18 SNRNP70 MRPL45 DNPH1 ARL6IP6 FAM114A1 ZNF280D BFAR ITSN1 BCAS2 STXBP2 COPS4 ATP5IF1 ZNF22 BSG SLAIN2 BTBD10 CDC42EP1 EPSTI1 NDUFAF2 BUD23 SDF2L1 G6PC3 RAB18 CAAP1 BZW2 VPS28 NDUFA12 COA1 ZBTB1 ARCN1 ZFR UBE2D2 ATP6AP2 SLC39A7 ACADM SMIM15 MAGED1 OLFM1 CENPF CSTB GMFB MRPS14 NDUFA8 SPAG16 TAF1B CEP290 TEX30 GUSB PLAC8 MYO6 CCNT2 RAB8A ZEB1 RANBP3 MYSM1 HMBS SH3KBP1 PSMG1 RAB5A UFL1 HMGN1 TRIM2 KDM3A BCAT2 HERPUD1 ATP5F1B TMBIM1 PSEN2 NUDT2 SLC2A8 MRPL24 ZNF708 GET3 COX5A SERTAD1 TEAD2 SAE1 PPP6R3 USP3 NEDD1 NAPA TFAM SMC3 CETP NDUFB3 APIP SDHAF3 SUGT1 PSMB2 SORBS1 BAX ZNRD2 THSD1 ZDHHC3 OSBPL9 STK3 SUPT6H GPN1 NECAP2 RARB COPE ZNF644 SNRPC NAP1L1 RARS1 MUL1 TTC9C VBP1 PANK3 LHFPL2 MT1H CCNL2 MRPS11 PSMA5 STX3 ZFYVE9 TIPARP MAPRE1 UBE2I GLRX3 TUT7 MDH2 ATF2 RIOK2 OPTN HIKESHI CHORDC1 MCM3 PICALM MEF2A ISCA1 HMGA1 MAGED2 COX6A1 SINHCAF TOX4 RPUSD3 SIRT2 PPP1R8 PRKAR1A ACSL3 RNF126 EMG1 PRPSAP2 SGSH RTCA TXNDC9 RAI14 ERO1A KGD4 VPS8 SKIC8 TNIP1 NUFIP1 MRPL54 PXDN CWC15 U2SURP KDELR2 BCCIP BABAM2 MAP1LC3B DNMT1 SSNA1 SNX29 LPAR6 USP10 RBFA BEX1 PDIA5 SRBD1 EIF3A S100P ATXN7L3B WDR18 ARL8B NEDD4 HLA-DQB1 HDAC3 EIF3H MCM7 CKAP2 HSP90AA1 TPM1 MRPL48 NDUFA6 PEA15 KRT18 MED11 ATRAID LUC7L MCRIP1 ZNF33B PEMT SEC63 VANGL1 AGPAT4 TMEM263 AFP JAM3 GORASP2 FAM229B DEGS1 DIMT1 SH3BGRL MRPS25 PIGS ATF1 ABHD3 RPA3 PRELID1 CENPW HOMER3 TCIM ITGB3BP GPX7 MRPS15 SGMS1 PPIH GMPS CD46 EMD FYTTD1 DNAJB9 CKS1B HDDC3 PHF6 RRAGC EFEMP2 SVBP MRPL14 DTD1 HMGN2 DESI2 NR1H3 LYRM2 STIP1 CELF4 PIEZO2 MAP4K5 ERGIC3 CDK11B ENO1 PDIA6 TRIQK KLHDC8B CFAP97 ROGDI ATXN10 ATF3 SNRPD3 TIMM23 ACAP2 LAMP2 CKS2 ACADVL PPP2R1A PPIL3 CPNE8 DHFR PMF1 PDHB MCPH1 DUSP12 CNTLN CBY1 XPNPEP1 DDA1 TMEM214 WWTR1 TRNT1 POLR2G URM1 RBM48 FLT1 SGCB HMGB3 PSMD14 GNL2 AK2 PSMD11 ALG8 LTBP1 NME4 DNM1L MRPL36 ADM DNAJA1 CNRIP1 DCTPP1 ACP2 RAB7A RAD17 COMMD3 PLRG1 YES1 DNAJB6 METTL5 SNAP29 NAP1L4 CCDC167 LRRC42 IMMP1L RFC2 SMIM30 LDHA FCHO2 THRAP3 BICD1 SLC6A8 SLC35A1 ARPC3 CWC27 WDR36 DCTN2 DNTTIP2 PLOD1 MYNN PRPF31 MPV17 EIF2B2 LEPROTL1 MSH6 SSBP2 RPAP3 QDPR ALDOA TRAPPC2L KIAA0753 RO60 KRABD5 PPP4R2 ZFAND6 MRPL12 MTF2 NRBP1 MSH2 EIF2A SSRP1 PCID2 SSR2 PRKRA PLEKHG1 ARRB1 ACOT11 EPS15L1 MAP1LC3A HADH TSPAN3 EMID1 TMEM147 GLIPR2 LSG1 ATP1B1 MRPL13 VAV3 RPP25 BNIP3 NAV1 COL6A2 H1-0 BIN3 ERI3 STAG2 GLA SH3PXD2A AK1 ADAMTS7 MRTO4 DKC1 FCHSD2 CWC22 RASAL2 MRPS34 GFUS NDUFS3 TOP1 NUCB2 STOML2 DIAPH1 MAP4K2 MFNG CSNK2A1 RFXANK PDE6G DAB2 PTBP3 ELAC2 ZBTB35 FUNDC2 UBXN8 DNAJA4 HVCN1 HIGD2A SUPT4H1 CNIH4 EIF2AK4 THUMPD3 GOLGA5 MTMR2 ZNF146 MED4 PPP1R15A SCARB2 CCDC86 PLOD3 ECI2 CDK16 DMAC2 PUM3 STRN SKAP2 COQ9 NDUFV1 EPRS1 SNAPC5 CD55 PDE4B PSMC6 TRAPPC3 WDR43 NOP16 MRPL37 GYG1 RELN RPF2 LSM2 HNRNPD CCDC68 ASAH1 PLCD1 SELENOP MTFP1 PKN2 MKI67 GOPC SPINT2 NUDCD1 RPN2 ACTR1A ESD MME MGME1 SPCS3 HSP90B1 GLMP RTRAF WAPL SQLE SKA2 PNN DCUN1D4 RBBP7 SDHA TUBA1C SRRM1 SMYD2 HSPB1 CCPG1 PTRH1 ACSM3 RP9 ATF6 OSGEP ZFAND2A MRPS18B DENND2D PDZD11 COPS5 SF3A3 ZNF160 SNAPC1 SCFD1 DUT POLR2K USP16 CBX1 FIS1 CTDSPL2 ANXA6 FFAR2 ATG3 CD68 TARDBP SMIM1 TUBG1 GPRASP2 CPOX VTA1 ALDH3A2 TMEM230 RNASEH2B TMEM126A SLC18A2 CEP57 SNRPA MORC3 EIF2B3 PRRT2 TIMM8B SEPTIN11 GMNN MED8 INIP LIMD2 SMYD3 BLVRA CLNS1A PHB2 TIMM10 SMARCA5 AFAP1L1 RPL26L1 MAP1B HNRNPU NPM1 ARL5B HECTD1 EOLA2 SF3B6 SH2D3C NKIRAS2 PSMD3 DNAJC15 SEMA5B PSMD2 VPS37A ISCA2 CLPP TUSC3 HNMT TIAL1 ZNF638 CEMIP2 APEX1 ACTR3 MTMR12 SSB PARP14 BDH2 RHOA DLK1 PNO1 TMEM233 HNRNPH3 ATP6V1E1 NIP7 SLC25A36 ARHGEF7 UBE2N SLC35F5 PRPF40A TSPAN4 PFDN6 CCAR1 USP15 CEBPZ RRBP1 DCUN1D5 FH CLDN5 SF3B2 HPSE MTFR1L UQCRC2 FNDC3A SPART ILF3 SIL1 PNP THBD UQCC2 MDH1 CEACAM1 RBM8A TCERG1 RAB11B RESF1 SNX14 ZNF83 NUDT15 DNAJC8 FCER1G ARMCX6 MRPL58 TRIAP1 NTS CXCL16 DPM1 WASHC5 CAMK1 ABCF1 TSR2 RPAP2 MED10 KCNH2 NT5C3B RPE PLEKHO2 BANF1 RBM17 COMMD10 ACOT9 ADSL EEIG1 CCNG1 CARHSP1 MRPL16 SNX13 COPB1 MMP15 YARS1 ZC3H15 DYNC2I1 PLPP3 IKBIP HDLBP CBX2 FRZB SLF2 TRPT1 SRFBP1 FAR2 ATP6V0A1 ZNF92 CPSF2 NUSAP1 FRMD4A SMARCA4 PES1 RSL1D1 TUBGCP2 RBPMS ATG10 CORO1C DYNC1LI1 SMAGP ABI1 DONSON IL13RA2 DNTTIP1 FER MICU1 MRPS22 PPP1R12A BTG3 MRPL50 PRDX2 PGLS PLS3 MTCH1 MRPL40 RGS19 SUGP2 CCT7 TMEM192 DCPH1 ENOSF1 PAPOLA PSMB5 AP2S1 CMC2 HSPA9 CMTM3 IGF2BP2 MAPK7 P2RX4 RUVBL2
Column: EMS151900-supplement-Figure_2_Source_Data.xlsx-Endothelial_pairwise_DEG-Unnamed_24

Genes (204): SOX18 SULF2 ADH1B CFI COL8A1 CDA ZFP36L2 TAT ORM1 FBLN2 TAGLN H1-10 RAB11FIP1 POSTN NKG7 PDLIM3 AR CARD16 AMOTL2 VCAM1 PLCXD3 AIF1L ORM2 GJA1 GPM6A TF MAOA CYP2C8 TNRC6C CCN2 DKK3 CRIM1 C1S VIM COX7A1 INMT EBPL BMX ITGA10 NNMT MAT1A GLRX5 ART4 CYP2E1 GATA2 IFI27 PURA PDE7B CTSZ HRCT1 TMTC1 PINK1 APOB RBP7 DHRS3 CRP FAM107A SRGN ALDH1A1 AKR1C3 TMEM47 HES4 LGALS3 ACACB MT-ND6 CFH MATN2 CAVIN3 NTN4 CPE ASS1 BRI3 CLU ADIRF ANXA1 KCTD12 CES1 TYMP ANPEP CALHM2 ADGRG6 IRAK3 HIF3A C1R SLCO2A1 TMT1A LEPR BMP4 RBMS3 CGNL1 FN1 ASRGL1 FAM89B FNIP2 NICOL1 AQP1 CDC42EP5 PALMD MGST1 NDRG4 PTGIS CBX6 NENF SPRY1 CYBRD1 CMTM8 FOXC1 LIFR TNFAIP3 SUN2 JCHAIN TMOD1 A1BG C1QTNF1 IGFBP6 ZBTB7A IGFBP7 SORBS2 SAA2 LAPTM4B AZGP1 FGB HPD FGG TPGS1 APCS LYL1 FRY ZBTB16 CBX7 FGL1 SC5D IL32 GALNT15 HLA-DMA SRPX MGP HTRA1 MT1M KLF9 RPGR PLP2 CP BCR RARRES1 PLAT CTSF MECOM GAS2L1 C3 TFF3 CCDC71L GPX3 SAA1 FAM110D CNTNAP3B HPX LRATD2 YPEL3 CD74 GAS6 CXCL2 GFOD1 RUNX1T1 HS3ST1 YBX3 SULT1A1 ITIH3 PLAC9 PRSS23 C9 RAPGEF4 CD9 MTUS1 LTBP4 VTN CIMAP1B APOC3 C7 SPARCL1 APOE SNTB2 GJA5 PTGS1 VWF SYNPO FGA PLPP1 PLSCR4 GBP2 ALPL MPZL2 HP HLA-DRB5 CEBPB C11orf96 RBP4 DOCK9 ANG CD24 SERPINA1 CCN1 GSN NUPR1
Column: EMS151900-supplement-Figure_2_Source_Data.xlsx-Endothelial_pairwise_DEG-Unnamed_30

Genes (99): PFN1 RPL31 RPS2 ATP5MC3 ADISSP HMOX1 CLTA GPX1 LIMD2 ATP5ME RPSA ATOX1 OAZ2 MZT2B RPS23 RPL7 MARCKS RAB32 CALM3 RNASE1 NEDD8 MT-ND3 PLTP SLC40A1 NRP1 S100A9 RPL38 ITGB2 MRPL12 GPR34 NDUFC2 CTSZ RPL37A PLD4 MT-ND2 HMGA1 RPS29 RPS11 RETN RPL26 ATP5PO CORO1A RPL23A STAB1 UCP2 RPS3 ADAP2 BLVRB BLOC1S1 ACTB RPL35 SDF2L1 SNRPE AGR2 CFL1 ACTG1 SIGLEC14 TIMM13 FSCN1 CSNK2B P2RY13 MT-ND4 RAB5C DONSON AP2S1 HPGDS RPL10A SLC48A1 RPL23 RPL37 RGS10 RPL27 ATP5MF KCTD12 GSTP1 RPLP2 CEBPA RPL13A NDUFB8 CALR RPS17 PLA2G15 ABCG2 RPS10 UBA52 MGST2 TUBA1B ARPC4 RPS4X RPL27A ATP5MG RPL21 GCLC TUBB LDHB GAS6 NDUFA11 RPS20 CYBA
Column: EMS151900-supplement-Figure_2_Source_Data.xlsx-Kupffer_stage-specific_DEG-Global_stage-specific_DEG_analyses

Genes (100): RHOU MOB3B BNIP3L GRB2 CYTIP SEMA4A ATP1B3 METRNL CHMP1B TGFBI INPP4A SAT1 PLSCR1 EXT1 TMEM140 DOCK4 HK2 PDE4B TCF4 MT-ND4L CD55 C5AR1 ERO1A TIMP1 PLA2G7 HIF1A GABARAPL1 P4HA1 CEMIP2 HLA-DRB5 PLIN2 RAB31 WIPI1 VAPA CTSL PPP1CB CYRIA CXCL16 LAPTM5 HPS3 PFKFB3 SAMSN1 HBEGF EPB41L3 SEC14L1 BASP1 GLUL ELL2 SNAPC1 FAM13A VMO1 TGIF1 SLC16A10 MSR1 RNF149 RND3 JPT1 PLAUR RILPL2 ABCA1 LDHA PMP22 RNF144B ST8SIA4 SRGN MCL1 SLC16A3 RAPGEF1 SH3BP5 C9orf72 ANKRD37 RPS4Y1 FGL2 TFRC ARRDC3 FOSL2 TYMP IFIT2 APBB3 NAMPT SLC2A3 BNIP3 SMPDL3A OXR1 ARL4C CREM SDC2 BTG1 PNRC1 MALT1 TNFRSF1B TNFSF13B EPAS1 MT2A GNA13 CXCR4 SNX9 AVPI1 DDX3Y SLC25A19
Column: EMS151900-supplement-Figure_2_Source_Data.xlsx-Kupffer_stage-specific_DEG-Unnamed_5

Genes (99): GIMAP7 JAK1 C1QA SNX6 ITSN2 ITLN1 HLA-DRB5 HLA-DPA1 CARD16 GPR155 HLA-DQA1 VPS13C HLA-DMA LRP1 THEMIS2 FYB1 HLA-B HLA-DMB TMEM176B HLA-C KCNAB1 TYROBP HCLS1 HLA-DRA FGL2 ITM2B ARL4C SELENOP DST B2M FPR3 HLA-DPB1 PSMB9 PARP14 ATM GIMAP8 ZFYVE16 MS4A7 PLAAT3 BST2 PTPRC MYO9A TSPAN4 CTSS MSR1 IFIT2 HLA-DQA2 CALM2 SLC9A9 PIEZO2 HLA-A CD5L MT-ND4L PID1 RNF149 TAX1BP1 CD55 GSTM1 RGS2 GPNMB SHTN1 CFD CST3 HLA-DRB1 SAMHD1 ARL6IP5 APOE LILRB5 NFE2L2 FCGR3B CFP HNMT LYVE1 EPB41L2 CPVL FNBP1 COMT NDST3 CD74 PHACTR2 VMO1 VCAM1 SDC3 FOLR2 GNB4 HLA-F SCIMP ALDH2 MS4A6A HLA-E CREM RFK PRKACB CXCL12 SLC40A1 HLA-DQB1 RGS1 TXNIP FRMD4B
Column: EMS151900-supplement-Figure_2_Source_Data.xlsx-Kupffer_stage-specific_DEG-Unnamed_10

Genes (83): DAAM2 FGG S100A12 AZGP1 ORM2 C1R APOC3 AHNAK C1S S100A6 S100A8 C9 CD72 TFF2 NHSL2 SLC1A3 SERPINA1 NNMT EREG CD2 SAA1 NUPR1 SAA2 ITIH3 FCGR1A ORM1 AREG APCS CRP HSD17B6 GPR82 CP TF F9 CYP1B1 SAP30 SELENOM SLCO4A1 ANKRD22 IL1R2 C3 THRB SLC13A5 FGA CLEC2B VCAN CFH TAT HP A1BG HLA-DQA1 CA1 VTN CLEC4E FGB FGL1 APOA4 CPM ALOX15B ADGRE2 SH3PXD2B CES1 RNASE2 RIPOR2 EMP1 JCHAIN CYP2C8 FKBP5 ADH1B CD52 MAT1A CYP2E1 ANPEP IL2RA HES4 ALDH1A1 GBP5 IL32 HLA-DQB1 HPX CSTA CLEC12A EMP2
Column: EMS151900-supplement-Figure_2_Source_Data.xlsx-Kupffer_stage-specific_DEG-Unnamed_15

Genes (1051): HDAC9 MAPK3 KLF16 PDPR JAML TMEM203 DCAF13 TIGAR ACOT7 UBE2C SQLE ZNF768 DTNA VARS1 KLHL42 AP3M2 SLAMF8 AFF3 PPRC1 S100Z DOHH RPP25 ATP23 WDR3 ALYREF CKLF GAS2L1 NLE1 AMOT NOP2 PLK1 GSTM1 CSTF3 CLDN4 KIF20A CMKLR1 LETM1 APOC4 CACNA2D3 CSGALNACT1 FIRRM HAUS7 BLM TREM2 CDS1 ANKLE1 MON1A CAMKK1 KIF4A GSTM4 VCP DENND2D SPC24 MIS18A IGFBP4 BOP1 MSTO1 ZPBP WDR77 TIPE1 LIMK1 CLDN5 TGIF2 SETMAR MAPKAPK2 URB1 INPP4B ALDH1B1 ANXA6 SLC5A6 TIFA NAA40 TTK RCCD1 MOV10L1 NOL9 MLC1 TSPAN17 ZWINT CEP55 POLR1G CDCA7 NSUN5 SMAD3 MRPS28 CKAP2L OCLN PGA4 GSE1 BLTP3A MCAT TMEM229B PWWP2B ADRB2 TPD52L1 CTIF SLC39A3 CYB5D1 SLC48A1 NAA20 GMNN INKA1 LRR1 GINS1 SRR HRH2 SPHK1 DOLPP1 B3GALT6 TMEM65 DLK1 NME6 LIG3 ZSCAN5A PMM1 SLC7A6 GIMAP1 MARS2 AK8 NAA10 TMT1A CLEC4A DEPDC1B PAQR8 MNDA KLF10 ST8SIA5 ST3GAL5 EDNRB WDR4 BIRC5 GMPPB SLC28A1 TOP2A STING1 CD37 TP53 NT5DC2 CDKN3 RECQL4 KNOP1 RASA4 NOTCH1 VASH1 FARSB SHCBP1 CALHM2 ZFAT TTC9 FCHO1 PTPRN2 TIMELESS LMO2 TIAM1 PYGO2 DOT1L STAB1 DAAM1 TCF7 PUS1 DGKZ PARPBP KNSTRN OLFML3 LRP3 SLC5A3 OSGIN1 AP5S1 PLEKHG3 NLRP1 NDRG2 TMEM53 ZBED4 BRCA1 GGCT MXD3 ZFR2 SRGAP3 THOC6 CIT APOL2 C19orf47 CHST13 ST3GAL6 MRPS17 COLEC12 UBIAD1 KCNJ10 ZNF366 FLAD1 FBN2 CENPK BYSL IFITM10 CDCA8 PRELID3A FDXR LRRC39 SEPTIN1 MXD4 CCNA2 CLEC11A KCNK6 PAQR4 ZNF232 RGS12 GZMH TMA16 TMEM138 POLR1A CIROZ NUF2 PANK1 GPX7 ASF1B CDCA4 SWSAP1 KRABD3 GRAP MMAB TSPAN32 IKBKE PPAN OSBPL6 PRADC1 ZNF787 DPH2 CCNQ SLC27A3 TMEM119 SYT6 PUDP SMPD1 CUL9 C4orf46 ABCC5 BUB1B CDK6 LHFPL2 STIMATE OTULINL DIS3L POLR1C PALD1 ZNF514 PRAG1 CDHR1 CENPM GPATCH4 NR2F2 IRF5 LRATD2 NCOA5 HDAC5 WDR81 FSCN1 KCNK13 NEIL2 C8orf58 FSD1L ANLN TRAPPC14 LMNB2 LRRC45 HSPA1L SGO2 BATF3 NANP ABHD11 FAM110A AGMAT CCNYL1 STK11IP CEP85 ASRGL1 SCAMP5 LRRC8A GCLC S100A13 PAK6 PHETA1 PEX11G STEAP3 RTN1 FMNL3 DTYMK SLC25A45 LPAR5 IL1A FAAP24 EEF1AKMT1 NBEAL2 PSKH1 MGLL LYSET PAQR7 E2F4 ADCK2 GAS6 TFEB SIGLEC10 GZMA PTPRO COMMD3 SLC16A5 NISCH RNASE1 JAK3 JRK SNAI3 POC1A DEXI KNL1 GPSM2 CCL13 SAYSD1 KIF2C MYO1D ASB13 TUBB2A CENPW NCAPG MKI67 POP5 DCTPP1 GRIN3A NIP7 EFNB1 ZDHHC18 ZCCHC24 TELO2 BNC2 NAV2 EBP RHPN2 SNX22 RHOBTB1 SMIM29 TMEM192 SCRN1 RPS6KA3 ECM1 WDR76 SYNC DDX11 LRRC8C ZC3H12C EXO5 DTL KHK GATD1 ZNF703 NLRX1 NXPE3 ARRDC4 NR2C2AP C2CD2L TFB2M PRAM1 HHEX RPS6KL1 WDR12 CIAPIN1 EMG1 TNFRSF12A ECE2 ICAM4 STOML1 C1orf122 STK32C MTMR14 C12orf75 FDX2 SIRAL1 NCR3 TPM1 PTPN7 SAC3D1 BCAR3 MAP3K11 CHEK2 EEIG1 COQ3 EHD1 DYRK2 SPIC RCC1L MRPL4 SMARCD2 RHBDD3 DHRS9 IQCN TLR7 NPC1 ELK3 CPNE2 TAOK2 NUDT8 TMEM191B DNAJC9 P2RX4 E2F6 ORC6 NUP210 MTFR2 FUT4 CAD RNF135 VARS2 RNASE6 SPINT2 GSTA2 CLEC4F IGF2BP1 SKIDA1 TMEM187 MAFG GGH SUSD3 ACYP1 MCM4 PIMREG ABHD8 CDR2 DISC1 SARM1 HIRIP3 CCND2 SHLD2 PXDC1 KIF17 ZDHHC12 SUOX LACC1 NRROS CCDC167 APLNR ARMC7 MVK TIMM10 CDC20 TRMT2A TRIM47 MGAT4B HYCC1 ODC1 PRKX PATZ1 AKAP1 ABCG2 COL6A2 FADS2 RGS3 FLVCR1 TET3 SPECC1 BST1 DDIAS PSMG3 ISOC2 SRM ZNF469 GCNT2 PFAS CCND1 CDK4 TRMT6 CD3D S100B MYZAP DOK3 FFAR2 FAM78A GPR84 MBD3 TTC32 ARL2 CDT1 GSTA4 MPZ KICS2 LY6G5C TMEM102 CD200R1 PRIM1 MAD2L1 FGD6 CFAP119 COL6A1 PLEKHJ1 MRNIP TMEM250 MAP7D3 ALG14 AMPD3 ARMC6 VWCE MRPL12 KLRC1 NLN CCNF DUSP23 RETN GAL3ST4 CDC42EP3 INTS7 DLGAP5 TRIP13 GTPBP3 RAB3IL1 ADTRP STS TEX261 ULK2 GTSE1 NOP16 FNDC10 DHRS4L2 ELP6 CSTA CEBPA PTGFRN ALDH4A1 NHERF1 GALM C11orf21 AGR2 CLDN11 FZD5 EARS2 E2F1 RAB32 CLEC12A POU2F2 MTFMT NOL12 MMD PRSS21 RRS1 MAGEF1 ZNF641 SEPHS1 NPM3 RHOBTB2 C3orf70 GPR34 CACNB4 IRGQ CD276 HIC1 GRWD1 RNFT2 MYC SLFN5 UBE2T PPP5C CLUH ORAI1 CHAC2 FBXW9 TRIM65 GPR35 MAPKBP1 SMYD5 BIRC7 CCL2 CNOT11 CTSW PEX6 TMEM86A OPRL1 SKA3 NUDT3 MLYCD PNMA8A GPR82 FHOD1 CDC45 ACY3 PCLAF CCNE1 PPP1R12C RIOX1 DUSP7 TMEM201 UCK2 ADISSP ELAC1 TXNRD3 FANCG FOXM1 ZNF507 ERG28 SMAD6 SLC1A5 C1orf53 SLC17A9 IRAG1 C9orf40 MMP14 CXCL10 SPSB2 ITGAM SASH3 SLC2A8 ITGB3BP ST8SIA1 NQO1 PDLIM2 SUV39H1 PIEZO1 SLC36A1 GATD3 SLC26A2 MYBBP1A SSBP4 CCNB1 P2RY6 LDLR NRM PLD4 DAGLA IMPA2 SPNS3 CCDC51 OSCAR HIRA NUDT15 HVCN1 TIPE2 KLHL22 MCM3 PPIL1 COA7 FAM20C SPHK2 CAPN10 GEMIN7 NAGLU KCNMB4 POLA2 OCIAD2 LAPTM4B IGF2BP2 MTSS2 TTF2 CHEK1 DHX33 PTCRA FZD2 OIP5 ST14 RXYLT1 LIAT1 DHX37 RAD51D FICD CTPS1 NDC80 PC EMB MACIR DOLK S100A1 HJURP NPHS1 VSIG10 MYBL2 EXOSC6 SH3GL1 NHSL1 TLCD2 TONSL LTB CX3CR1 CAMK1 SH3RF1 NFATC3 GSTZ1 HRH1 TTLL12 ESRRA SLC30A1 GNAI1 DCTN5 FEN1 SPATC1L PAOX UTP20 CEBPG DNAAF10 TPST2 DYNLT2B ATPSCKMT RRM2 ACACA ANTXR2 MND1 NOL4L TRAF2 FAM241A PRMT6 AMN1 DNAAF4 TFPI2 IER5L CDK5R1 METTL1 CGAS KANK2 TNFRSF13C UHRF1 RPS6KA4 PSEN2 TMEM185B RFC4 C21orf58 CD48 PPIF ARHGEF39 RYR1 ARHGAP17 GJC1 GIPC1 RGS19 CDC6 BUB1 SNRNP25 RTL10 F13A1 ABCE1 SIGLEC14 RCN3 PRUNE2 ARPIN RNF166 NCAPH DNASE2 ARHGAP35 GLCCI1 ETV5 RRP1 BATF CNTNAP2 NAA25 MYCL MAP4K4 B3GNT8 SVIP RABL6 TMEM97 RAB40B FAM174B PRDM6 HYAL2 CEP78 ADAT1 PLEKHO2 NAV1 IL2RB MMS22L ENC1 LIG1 AURKB PSTPIP1 COPRS PXMP4 MTAP TFAP2B FGL1 MAP2K6 SLC68A1 CA11 TROAP KIF23 NDUFAF6 PTRH1 TLX1 ABCC4 NEURL1 CENPH CARD9 C6orf58 USP5 TPRN PSMG4 EEF2KMT EBNA1BP2 MELK SLC66A1 PKMYT1 PBK SGO1 CLIP2 RNF26 SDF2L1 EEF1E1 EGLN2 CCDC34 TEDC1 RFC2 SLC43A3 FASN SPP1 MRPL23 PPP1R9B EPHB2 SLC43A1 NDUFAF4 UQCC5 NEK6 HOMER3 TSEN2 SLC18B1 MCM10 E2F2 SPRED1 IPO13 SPC25 TMT1B TMEM150C FCGR1A NOL6 KCNMB1 P2RX7 DDX51 PTPA RIPOR1 KIF11 CA8 GINS2 PIK3CD REPIN1 RRP9 TMEM88 SLC2A6 HELLS IPO4 TPPP3 ESCO2 PHGDH FBXO5 ATAD3A HMGA1 GAR1 PDSS1 TUBG1 MANF MAP9 CISD3 ADORA1 CARD14 TIMM8A P2RY13 PIGU FMN1 PCNA ATAD3B RMI2 GRK6 FAM53B FBXL19 CHST10 SMO MUL1 EMILIN1 RCL1 ZNF593 SAE1 BORCS8 NFATC2 MSRB1 LDHB METTL27 TNFRSF25 XCL1 RTN4IP1 MATK POLR3H MRPS12 HOPX FAH ADCK1 HMGA2 EHD4 P2RY11 PRKCD TRUB2 DBP PIGM FIZ1 WEE1 MAP3K14 ERAP2 FIGNL1 NDC1 FANCA ARID3A KIAA0930 NEK2 MSMO1 GIMAP6 NKG7 CDCA5 SLC12A9 CENPA RPL39L CDCA3 PRSS36 RGS14 NUP37 TRAF3IP3 LRRC14 JMJD4 FAM43A SOWAHD ATP10A CCNB2 C19orf12 RTN2 MVD THEM6 CHAF1A SKP2 MCM2 KDM2B ELAVL4 CLSPN NTHL1 TBC1D24 TPX2 ATIC PARP12 SETBP1 TLN2 NYNRIN APOBEC3F LMNB1 IFNG PRPF19 RNASE2 NFKBIE TBC1D13 KIFC1 NUDT18 VAC14 ARRB1 CSK MPV17L2 DONSON ZNF689 CHPT1 AHDC1 DCAF4 ENHO ENTR1 TCF19 BBS5 MACROH2A2 SUV39H2 CLN6 HGH1 RAD51 LTV1 LRRC4 LHCGR ARHGAP11B PPARGC1B RNF125 POLR1B PCYT2 METAP1D NME1 PON2 SLC46A1 TRPM2 TIFAB RPUSD2 TMEM106A COQ8A BLNK TLR10 DHCR24 SLFN12 MITF LAT2 CENPO TSPAN33 NUAK1 IRF1 TRMT61A F8A1 FAM229A DHFR TEX2 ARHGEF10L SPINK1 SLC27A4 TYMS LPAR1 C8orf82 SKA1 MEIS1 SPA17 NUDT6 EI24 POLR2J2 ZDHHC14 ARHGAP1 MTUS1 RRP15 FAM89B DEPDC1 CREB3L2 COL1A2 CORO1A SYK ALG3 ARHGAP11A ITPRIPL2 TMEM186 MSLN TSKU FANCF UTP15 POLE2 ZNF367 PTAFR RASL11A CUEDC1 ZNRF1 TXK PMPCA UBE2S SERPINF1 FKBP11 THOP1 OXLD1 DAPL1 MCM8 PGAM5 TECPR1 TSPO ST6GAL1 SLC12A5 LDLRAP1 UNG PLA2G15 AIMP2 SIGLEC8 MRTO4
Column: EMS151900-supplement-Figure_2_Source_Data.xlsx-Kupffer_pairwise_DEG-Local_pairwise_DEG_analyses

Genes (459): RAPGEF1 CNTLN TTPAL SLC11A1 EPN2 DBNDD2 SEMA6D ADGRE2 LILRA5 LILRA6 HSD3B7 MID1 TRPV4 EPHB3 GPX3 LATS2 BSCL2 SPTLC3 ADAMTS15 AFF1 ECEL1 FPR3 RIC1 CDKN1A TCP11L2 SLC2A3 HILPDA ODF2L PAPOLG MAN2B1 CACNA1G CLASP2 SYAP1 PLEKHG2 DOCK9 DLC1 SPIB ERGIC1 TMEM140 S1PR1 HBEGF TSPAN13 RIMKLA IPMK SPIRE2 BTG3 IGSF21 FAM13A NFIL3 ERRFI1 MXD1 JMY EDEM3 HSPA4L NOD2 CYP1B1 TNFSF13B ITPR1 SPSB4 EXT1 FCGR3B CIMAP1B ZNF184 FAM110B TBC1D8 RNMT BCL2L11 CHML ACSL1 MCC AKAP12 ZHX2 TMSB4Y RAMP1 CD248 CYB561 JADE3 EAF1 MTMR6 LGALS9B HLA-F ARRDC3 SAV1 DUSP4 ZFY FARP2 THBS1 MT3 UTY ZNF141 CTTNBP2NL STAT4 FGF9 IL4R HLA-DQA2 UBXN2B EEIG2 C17orf107 SORBS1 CD2AP C4orf33 RGL3 ABCG1 TCF4 ST8SIA4 BCKDHA WHRN POMZP3 MT-ATP8 MMP19 ELL2 ZGPAT COL9A3 RFK GPR42 CABLES1 PPP1R3G FFAR3 GNA12 UST EIF4EBP3 RPH3AL ABTB2 RNF19B CD226 AFMID SYTL3 CHRNE TMEM176A PLSCR1 LGALS9C RNF4 TSHZ1 DNMBP TMEM35B USP9Y SOCS3 ZNF708 REL RILPL2 INHBA KMO ARHGAP21 HEG1 CDK2AP1 SNAPC1 KDM3A CDC42EP2 PANK3 BCAT1 EPHX3 BCL2 CEMIP2 PER1 GNA13 STX11 RHOU ZBTB21 AMPD2 RIPK2 PPP1CB EPOR CEP68 WBP1L PDE4B GK NRARP CD80 AHCTF1 PAPSS2 CLMB FPR2 SLC25A19 JOSD1 RIN1 PAG1 SLC36A4 TMEM176B DIABLO TET2 ZSCAN16 TYMP ACKR3 LMTK1 PMP22 RAB3A KDM5B NOTCH3 CLEC2B MAP1LC3C KCNMA1 SPRY1 PPFIBP2 SESN2 CHST2 CH25H SLC16A3 RPS4Y1 ANKRD9 GFOD1 RBKS HIVEP1 YES1 NBPF10 PIF1 SYT4 PHF21A SIPA1L2 MS4A6E PITPNM2 CHD1 JAG1 GABARAPL1 TLE1 ERO1A JARID2 HAMP CTH LITAF NSUN7 ELL SESTD1 CYP51A1 FOXO1 ZBTB1 ZMYND15 AVPI1 FCHO2 METRNL TAMALIN PRKCE CHMP1B ELF5 MEFV C5AR2 HPS3 CCSAP EPAS1 SYN1 ZFYVE16 GNG10 SP3 NAMPT ARHGEF5 SOCS2 VDR SBNO2 HMGN4 NR4A3 SLAMF9 TGIF1 NARS2 MCTP1 C4orf36 SLC16A6 PDE7B SLC16A10 PDK1 EFCAB13 ZMYM2 SMCHD1 DIO2 MT1F HIVEP2 ZNF704 IFIT2 SH3BP5 DZIP1L C5AR1 MIMS1 B4GALT5 CYTIP H1-3 IGLON5 CALML4 TBC1D9 GPRIN3 ISG20 PARD3B ARMC2 ATP13A3 PLPP3 EIF2AK3 INPP4A KIAA1217 PSMA6 SLCO4A1 GET4 DOCK4 VSTM4 TIPARP SEMA4A OASL PFKFB3 SEL1L3 GLIPR2 RABGEF1 CXADR ZNF395 PLAUR BORCS5 VEGFA PIEZO2 UBE2V1 MOB3B PDE8A MPPED2 APAF1 RAB30 GPR146 KDM4B C9orf72 PDE4D CASP9 DHCR7 CDCP1 PPP1R3C BASP1 IL1RAP PDCD1LG2 SDS SIRPB2 PPARD KDM5D METTL22 AGPAT4 RNF144B TMCC3 SIPA1L1 RUBCN VMO1 ARHGEF18 C11orf96 EIF1AY MB21D2 CREM HIF1A ANKRD37 APBB3 ZBTB25 PLCB1 BNIP3 CD72 SLC7A5 HES4 MMP1 CREBRF MAPK7 C12orf60 ALPK3 NPB MBNL2 PDE4A FOSL2 PTGER4 EGLN3 CHSY1 CXCR4 HK2 PTPN1 ABHD16A H2AC17 WBP1 CXCL16 NBPF15 ZNF331 TCAF2 SEPHS2 SIK1 SDC2 VAV2 MRPS24 SNX9 TNFSF8 ARID5B FGD4 DDX3Y GALR2 RAD51C CD274 GRAMD4 USP6NL DGKA KLF9 PPP1R3B NBPF26 IGFBP1 ENPP4 TGM2 NDST3 MS4A4E TREM1 PHF20 NME2 PPM1B H1-4 NGRN KLHL6 ATP6V0C ZNG1B TGFA SDSL RAB24 FILIP1L BTG1 ADAMTS17 MOB3C HCAR2 HLA-G CUX1 SYNE2 SIK2 CAB39L OSM PDE4DIP BLTP1 PDE2A WIPI1 RGMA THBD GOLGA8B CD55 DNAJC25-GNG10 MALT1 NBPF19 ATOSA PMEPA1 CCNH ESYT2 OPN3 ST6GALNAC2 OXR1 HLA-DRB5 ABHD5 OVCA2 SH3TC1 MAP1LC3B2 MICU3 DPH1 P4HA1 RLF CCL24 ADSS1 PCSK5 H2BC12 TNFSF13 ECE1 HGSNAT IL1R1 PRKAG2 ARG2 SLC19A2 CHN2 RELL1 TFRC PGBD5 ITGAX EPB41L3 SACS
Column: EMS151900-supplement-Figure_2_Source_Data.xlsx-Kupffer_pairwise_DEG-Unnamed_6

Paper: PMC7617064 (part 9 of 20)
